Paper: PMC3278922 (part 11 of 18)
Gene lists read by software from the paper's tables and supplementary files (Rummagene). Names were converted to human gene symbols, whatever the organism studied; row order is not kept.

Column: srep00264-s3.xls-Supplementary_File_09-Ensembl_ID
Caption: Supplementary InformationSupplementary_Datafiles_excelsheets
Genes (2263): PRR4, BCS1L, CES4A, EMC7, SERF1A, JDP2, GJC3, HCAR1, UBXN8, RAB8A, LRPAP1, TXNL4A, LRRC47, ADCY6, CCDC106, PLA2G6, NELFA, ZNF692, MYG1, SMIM11, ZNF395, RXRA, RAMP2, SESN2, TRIM45, GNB1, INTS6L, GTF3A, PMM1, MINDY2, MAP1LC3B, CAPRIN2, ARL3, NR2C2AP, CCDC43, MED29, PMVK, MLLT1, TMEM170B, RUNDC1, DNAI4, IRF9, XAB2, KAT2A, SUGCT, PHLDB3, SLC16A6, CDK7, CCDC183, DNAJC1, PLEKHA3, PEX12, ZER1, CYBRD1, TNIP1, HIRIP3, ZFYVE27, KIFBP, IGFBP5, NFATC4, SLC60A2, KLHL42, LOXL3, CXXC1, TMEM45B, DYNLRB1, ZNF585B, NT5C, UBE2B, TM2D3, ZNF441, RAB28, MUL1, SPATA18, CD302, MRPL10, RND1, TCEAL9, HMMR, CNPY3, TTLL1, ARL1, PLGRKT, SMPD1, AGR3, DHRS7, TPRG1L, EML3, NME3, EML4, MAPK3, ARLN, CHD7, MEN1, DMAC1, TMEM26, CST3, GABARAPL1, DCAKD, UNC119B, DIP2C, FKBP8, GNAI1, WDR13, SNX7, ERBB2, IRF2BPL, EME2, ZNF324, LEPROT, KIAA0232, PTGES, FITM2, KIAA1191, TFF1, ADGRE5, TRIM41, MPND, ITK, STBD1, PHF7, FBXO25, TBC1D13, CDCA7, DCAF16, LSM12, SLC4A7, CHST10, FAM76A, JOSD2, NCSTN, CGRRF1, SCRN3, CKAP2, HEBP1, IKBKB, SLC7A2, METTL2B, PXMP2, CENATAC, IPO5, SELENBP1, PLCG2, SLC7A5, RAB5B, MXD4, PHOSPHO2, TRAPPC3, PTPN18, ORAI3, TRPS1, PIM3, BRK1, CINP, TATDN3, LRP2, CHTF18, POFUT1, STXBP2, MAPK8IP3, NDUFB8, DLC1, RTN4IP1, MOSPD3, ANKRD6, METTL21A, MVP, CASZ1, MECR, MINDY1, MICAL3, ERICH1, H2AJ, SLC39A13, KLHDC9, AHCYL2, ZNF747, ZNF524, CDK5, ZNF579, FMN1, FBXO8, ZNF830, SIX2, SUPT20H, ASPM, SORBS3, FBXW4, C20orf96, TMC4, RPL36, DVL1, MPPE1, TMED4, SAT2, S100A8, KDM6A, NOAZFP, SUGT1, KIF12, NPIPB5, FBXW8, TRIM35, AHI1, NDUFAF1, TDRKH, ZNF836, EXTL2, YIF1A, ENDOV, RNF215, CHMP4B, LRSAM1, NUPR1, C1orf21, MUCL1, SCUBE2, ZNF44, SEL1L3, PCDHGC3, GPKOW, FOSL2, HIGD2A, MAP7D1, IL20RA, SRGAP1, WNT9A, RDH11, PHF13, RAC3, FAABTP, GRWD1, KIAA0319L, DNASE2, CD2BP2, ARMC9, GLRX5, RAB21, DCPH1, IYD, TBC1D17, TMEM203, CXCL8, ATP13A4, RRM2, HNRNPUL2, SRSF5, ASH2L, SYBU, ZNF787, WFDC2, PAFAH1B3, UBL7, TTC36, CSAD, ZNF487, FXR2, MAST4, ZNF785, ZC3H7B, MBD3, ABHD17A, PXYLP1, LRRC57, TBC1D16, PLD1, DNTTIP1, CPEB2, LETMD1, TMEM238, IL11RA, BBC3, TOR1B, LDLRAD3, PROCR, CCDC85B, IGFBP4, SAV1, MICU1, SLC48A1, LSG1, CUEDC2, NEIL2, PPT1, SGK3, GNPTG, SLITRK6, MIGA2, BLOC1S4, ZNF543, PYGO2, TAPT1, PPP1R14C, INTS12, ACACB, PIM2, TAOK2, ZNRF3, MGMT, NUDT16, GDF15, ZNF79, TEF, SIRT6, FLNB, BCKDHB, TSPAN3, C11orf68, ARHGEF10, CRAMP1, HERPUD1, ZBTB3, BCKDHA, WDR83, DNAJC14, FRMD8, TMEM39B, SLC25A43, MPC2, SGTA, TRIAP1, ZNF668, RNF167, DCAF10, KLHDC2, CCDC91, CDKN1A, ARPIN-AP3S2, IPO13, EDF1, OSCP1, RFNG, NGRN, SIPA1L2, HSDL2, HMGA1, TPRG1, DHRS12, IFT54, THRAP3, PDE1A, USP3, SAMD13, ZNF684, ZFAND6, ISOC2, HOXC6, SETMAR, MBD1, CHMP2A, NDUFA11, ZNF396, GLS2, THOC6, SMARCE1, NTAN1, STK25, BTBD10, SH3BGRL3, MTMR10, CLN5, CROT, DDX55, CNOT8, ARL16, RPS8, LYPD6, SLC26A11, ZNF581, BMERB1, TREX1, LPXN, FIBP, PDLIM2, NUDT12, MRPS14, CFD, ZNF205, EXOSC5, RAD50, ALAD, FKBP10, AXL, ACYP1, LZIC, ERBB3, PRIM2, GMPR2, ATG13, NUP93, MRPS18A, SMPD4, MED6, SKP2, RALBP1, OS9, QDPR, CCDC24, TBCB, AP1M2, FBXL17, TUBG1, MCRIP1, RASA4, RANBP3, CELSR2, INTU, DNAJC4, SNRPN, RAB35, TWF2, CHMP4A, NME6, LAYN, HOOK1, ACP2, NME5, TMEM234, PURA, ZNF181, CASKIN2, MAPK6, ZFYVE19, PET117, PPCS, BBOF1, HEXB, PEX7, UBTD2, WDR45B, ZNF415, BTBD19, XPC, UBE2F, BRINP3, RHOA, SLC5A3, BMP8B, FGFR2, ATXN3, SSNA1, FKBP2, CCN5, AP2B1, TPPP3, KTN1, NKAIN1, GPR137, SH3BGRL, BMPR1B, GOLPH3L, MRPS18C, ING4, SOWAHC, TMEM187, SLC27A1, TXN2, ANAPC16, ABHD14A, EFCAB13, CIB1, PHB2, PNISR, MTMR7, UQCC2, LGALS1, DHRS4L2, COMP, COQ10A, RAD54L2, LCMT1, PKIG, SH3BGR, SPAG16, RAB11FIP5, CREB5, RGS3, MRPL24, MYDGF, ZNF776, ZNF587, MMP24OS, CAMTA1, NSD3, TCEAL3, MRFAP1, WDR90, NECTIN1, DOLK, RETREG3, STK3, ARFIP2, MACIR, DHRS1, MARCHF8, RUFY1, HACD4, C1orf210, GSTM4, KRT10, BAG4, JUN, ATPAF1, MKNK2, AP1AR, TMEM107, RPS29, BAX, SEPTIN10, CERCAM, SLC66A2, GRB7, CPLANE2, LAMA3, IL1RN, CLEC2D, GLCCI1, RIMS4, RAMP1, FAAP100, FCGRT, FAM174A, INO80E, PNMA1, SNX9, ANKLE2, SLC30A8, TBX3, ITPK1, VMAC, ZNF567, GPS2, LIN52, CALM3, ACBD4, PPP1R1B, ATXN10, RAB7A, ERP29, HLA-DRB1, ARMC5, SLC25A20, RNF126, GAL3ST4, ZNF584, DCTN6, ZNF486, PLCD4, FAM120AOS, NSMCE1, ZBTB2, ZNF557, RAD51D, SIRT2, ALKBH2, VAMP2, SLC27A3, SIRT7, MSI2, PINK1, MTREX, ST6GALNAC6, CHID1, RPP25L, FAM114A1, PNPO, OAS1, PDGFRL, MYO5C, YEATS4, SLC27A4, HDGFL2, SLC61A1, B4GALNT4, PPP4C, DHX16, PAQR4, P4HA3, DYNC1I2, DRC3, ATP5MC2, HAGH, TMEM54, RABL2B, LRRC45, SARAF, ETF1, C4orf36, EIF2D, C5orf24, GCDH, CIMAP3, DNAJC25, GAMT, CNKSR1, KIAA2013, CAPN15, ABHD2, MAEA, PREX1, FAH, CDC27, SLC22A5, TMEM115, RPAIN, IKZF5, GDAP1, GLUD2, METRN, DXO, PNKD, RPL41, SPSB3, TLDC2, CIRSR, GPAT4, PAQR7, PRAF2, NDP, ANKZF1, RPS6KA6, PTPRA, CGN, OXLD1, BIN3, RESF1, LMLN, ELP2, PPP1R15A, DDB2, SMIM29, HDAC3, BSDC1, GOLM1, NT5C3B, THSD4, PRRT3, SLC30A9, VSIG10, ZBTB4, ZNG1F, ARAP1, ARL17B, ZMYND10, WBP1, SLC35A3, ZFYVE1, GABRP, YIF1B, ATP10D, NAT14, CCDC30, TMEM141, PRXL2A, GOLGA7, PKIB, MPP2, RNF187, MED13L, TBC1D9, ZNF688, SRRM5, PIH1D1, TIMM13, IGF1R, BTBD1, DNAJC18, PEX10, NF2, CNPPD1, TNS2, SPEN, CDK9, NHP2, NBR1, SLAMF7, MZT2B, TUSC2, AIRIM, SLC39A6, TRIM5, SMARCC2, GSTK1, PTPMT1, ZNF875, CHRD, P2RY10, KCNK15, ADPRS, HSD17B14, JMJD8, MIB2, NABP2, RITA1, DAPK3, FGD3, REX1BD, MED17, OCEL1, CCDC12, GTF2H2, SURF2, BANF1, EFHC1, RFK, STAT6, MAN2B2, RBP7, EGFLAM, NUBP2, TRERF1, PSMC6, CLU, UBE2J2, CCDC149, CRYL1, FEM1A, CNOT6L, PTK7, RFC3, EFHD1, CST9, ELP1, HLA-DQA2, CAMLG, SERINC2, MUC16, ANAPC11, EMG1, LLPH, UBXN1, HK1, FAM228B, PIGT, ZNF358, NANS, MDP1, DDAH2, BOD1, C10orf88, TINF2, AMDHD2, SUOX, FAAH2, NISCH, PBX1, FAM204A, HAGHL, EIF4EBP3, RASSF8, TMEM125, UBIAD1, HECTD3, OBSL1, TTK, POLD1, P2RX4, RUFY2, WSB2, B3GALT6, IL6ST, FBXO21, NUDT9, KCTD3, WBP1L, SMIM26, MARCHF2, IFT88, DHX58, CLSTN2, SERPINB6, SLC25A13, PRDM1, SMIM34, CLCN6, FZD8, STX5, ECI2, HSPA4L, TMEM200B, FBXW9, SYTL4, CDK6, APBB3, GANAB, DHDDS, C15orf40, HIVEP3, GRB2, PMAIP1, RHOT2, CEP128, KCTD11, EYA2, SEMA3F, BKGD, MXRA7, NME4, CCDC57, NEK9, TMEM50B, MDM2, STX2, IK, NAT9, CRELD2, CYP4B1, TBL3, PGAP3, TP53I3, CASP10, RARG, SH2B1, FAM86B1, CIPC, SRI, GDPGP1, ZNF239, CHURC1-FNTB, DDX54, AIG1, FAM162A, ZNF430, AMN1, FBXL2, MICOS13, SMARCA1, GKAP1, PMPCB, KIF23, POLL, OSBPL1A, RAPGEF5, VTI1B, DCTN3, ULK2, APPL2, DAAM2, DOP1A, MTRFR, TMEM219, CISD2, ARHGEF6, BAG1, SMDT1, RSRP1, CHRNA9, TMEM94, ALKBH6, ASTN2, PNRC1, N4BP3, VKORC1, TMEM80, GLUD1, CSNK1G3, CD180, SPTY2D1, TECR, GLYR1, MAVS, COPRS, REPS2, ZNF740, AMZ2, CD9, PDIK1L, NDUFB10, DYNLT3, VPS26B, COTL1, SH3BP5, GLRB, CYB5R1, CERS5, UBOX5, GNB1L, MIEN1, CCDC74A, SPIN3, BLOC1S1, DLG5, CAPG, RNF14, CACTIN, SELENOO, IFIT1, ETV4, MFAP1, HCFC2, DOHH, SAP30BP, LONRF2, ACTR5, IFI6, NSUN4, SOCS2, GUSB, HAUS1, LYRM7, C6orf47, ABRAXAS1, VMA22, USP6NL, RAB3GAP1, EID1, METTL26, EMP2, RAB30, H2BC18, FAM50A, PALM, ADAMTS15, FNIP2, ERVK3-1, PLEKHH3, L3MBTL1, LBR, CPA4, WFS1, IFT140, KIF13A, JAK3, COQ7, KAT5, MRPS34, MED25, CETN2, SMIM19, KIF18A, PRSS23, HRAS, ZNF552, KMO, DNAL1, ZNF446, HERC1, NUDT16L1, TIE1, PEA15, SELENON, TM2D1, KLF10, ACADS, PCYOX1L, GJD3, PARK7, CHST15, SMUG1, CYSTM1, KIF3B, PHETA2, VLDLR, TCTN2, NECAB3, ZBTB7A, NCOA5, DPP4, CGA, ELOF1, SYNJ2BP, C2orf76, DNLZ, AMT, ACOT1, C14orf93, NCDN, KBTBD3, GPRC5A, HORMAD1, TMEM106C, TTC8, ZNF483, GJA1, CRTAP, COLEC12, NUP62, LMO4, FBXO10, LETM2, CALCOCO1, KATNAL1, ATAD3C, VASH1, DMWD, LYRM9, UQCC3, GNA11, FBXL7, HHAT, SAR1B, HEXIM1, CARHSP1, AAAS, QPCTL, NICN1, NDOR1, CMBL, DENND6B, YPEL3, FOXO4, IFT81, FN3KRP, SLC39A11, DGCR2, HSPBP1, KLHDC8B, PPP3CB, TUBA1A, MARVELD1, DYNC2H1, KAT14, DGKQ, AMFR, CDKL1, FAM219A, HPGD, GALNT6, DHPS, DECR2, DNAL4, MIF4GD, ZNF337, SEMA4F, IPPK, ANO1, UGCG, RICTOR, MAX, LIAS, BABAM1, TUBGCP6, VPS29, EFNA4, RPP14, CCDC170, ZSWIM8, NPIPA1, METTL23, ORAI2, TM6SF1, AZIN2, ANXA9, EEF2, RNF145, TENT5B, AGTRAP, CYP20A1, TNFSF4, GPR18, MTFR1, FARP2, C18orf32, HEMK1, CLGN, LRRC8C, APMAP, IFT38, METRNL, NDUFA5, STK11IP, RSPH1, ASPSCR1, TMEM44, AFF4, E4F1, BLVRA, ARHGEF40, LMO2, GAS6, ZNF829, MRPL57, POLD4, CNEP1R1, CDPF1, ECI1, MYB, SNUPN, ABCC4, GRHL1, RHOB, GPR174, SH3GL1, CDC23, ATP5IF1, WAC, NDUFB6, TRIM8, ZNF644, FOLH1, PRRC2C, CC2D2A, MT1E, IKZF1, STK36, DDAH1, MRI1, ASB13, C1orf226, CHMP6, ELAPOR1, DUS1L, CCDC71L, CIITA, ZSWIM1, BCL11A, KYNU, ZNF593, VPS16, RANGRF, SIX5, COQ4, SYNPO, CCDC28A, CAVIN1, AGBL5, RASSF4, CD34, ZNF174, SPATA17, ZMYND11, MTERF1, ZKSCAN7, LYPLAL1, SCAF4, SLC35D2, GSTT2B, ISG15, LDB1, IDUA, RAB5C, C3orf18, RARRES2, SIGIRR, TCEAL1, IMPACT, TRIM52, ZCCHC10, ZBTB22, PPP1R3C, SERINC1, SYT11, BCL2L12, POLM, BOLA1, GATA3, BCL2, MYL5, C1orf35, CD52, CACNA2D1, PGBD1, WDR47, DCAF11, ASL, GRPR, CPQ, LENG1, VCF1, IGFBP2, CCSER1, USP33, CDK11A, BMPR2, ZCCHC17, RABL2A, CBY1, YPEL1, PGPEP1, SLC35D1, HACD3, CDIPT, HFE, EIF5B, WDR54, ROGDI, IRS2, GTF3C5, BBS2, PCIF1, FAAH, TFCP2L1, FAM161B, SUSD3, H1-10, HSD17B6, SYDE2, ABLIM3, GPATCH3, SNRNP35, EXD2, RASSF1, NDUFA12, SNAP29, ZFAND2B, ZFP36L2, MEAF6, ANKS3, GPR108, ARSG, CRELD1, ABHD3, NINJ1, PISD, CHMP5, TUSC1, KLRB1, IFT122, CCNJ, ARHGEF37, COPZ2, THAP7, PHLDB1, DYNC2LI1, MTHFR, TELO2, ZBTB47, CDKN2C, SFXN2, CAP2, SLC29A3, ARL5B, BEND3, ECHDC1, ATL1, ZC3H10, RELL1, IFI35, STARD3, NCBP2, NAA60, RSL1D1, KDM7A, MLST8, ZNF629, IFI27L2, MCAT, STX4, JMJD7, NIPAL3, ANKRD42, BCAR3, FUT8, CCDC61, IFNAR2-IL10RB, ZNG1C, UQCC4, ATL3, CORO2A, EOLA2, MANBAL, FAM222B, IDNK, PTMS, GLI3, GADD45B, EPHX4, PARP15, FDXR, MAU2, SDHAF4, ALG14, PER3, KCNA3, PABIR3, NMNAT3, TTC12, URGCP, PPP6R2, ATRNL1, NOTCH1, FRAT1, ZNF287, MCRS1, SLC27A2, CCNB2, SELENOM, TNK2, TFE3, CNOT1, RMDN3, TBC1D10A, MLEC, TRIM56, PGR, PIK3R1, CHKB, PGS1, NAT1, FAM171B, AIFM2, LANCL1, NINL, AP5S1, ZNF90, TMEM184C, NMT1, ZNF816-ZNF321P, TSG101, CCDC117, VAT1, FTCDNL1, B3GAT3, RAI2, GRIPAP1, PSMD9, COA3, NPNT, PPP2R5B, MFSD2A, BTD, PYCR2, MRPL20, CCDC71, MOCS2, KLHL12, EVL, CARF, MMP11, RRAGA, BCAT2, GSDMD, HGD, NPHP3, ZNF93, GRAMD1A, NXPH3, MBOAT1, ZMAT5, ELN, PEBP1, SMN1, STX8, FAM241A, DRC9, PRKRIP1, EHBP1L1, SYNE4, ZWILCH, NACA2, RPL22, ZBTB21, CYB5D1, FGFR1, ATG16L2, NFKBIL1, NEURL1, FAHD1, LYPD6B, UTP14C, DDI2, TXNDC16, ZBTB45, ZNF428, SLU7, NUAK1, RABEP1, CHAD, GOLM2, SDF4, MYADM, SLFN13, ST6GALNAC2, PSEN2, ZNF619, DCUN1D2, PPM1M, BRCA2, PLEKHA4, ADORA1, COX7A1, RXYLT1, EMC3, ST7L, THADA, DHRS4, TTPAL, EIF3I, ARNT2, ATG2A, TUBE1, FAM185A, MAN2C1, MTCP1, FRS2, GPR22, C1orf216, OVOL2, ZNF737, ARHGEF5, ZNF219, GSTT2, TRAK1, NPDC1, BPGM, NUCB2, RERG, MACROD1, UBR4, EAPP, SRSF9, SFXN3, BLCAP, CANT1, NAB2, PCBD2, C12orf57, HOOK2, MARVELD2, HEXIM2, NMRK1, MPV17, C9orf85, ARMC7, ARHGAP35, CYTIP, CCDC159, NFKBIB, GATB, FADS2, RBCK1, HPS6, UNC45A, PRDX5, TMUB2, CBX4, RTN4RL1, WNK4, E2F3, DNAJB2, PTGR2, FBXO2, LY75, MPDZ, RPS27L, SYS1, WASF3, ZNF141, P3H4, MED18, TSKU, MZT2A, UTP14A, ZFTRAF1, EOLA1, TLNRD1, FSIP1, BHLHE40, SSH3, ZNF517, KRT7, KANK2, ARL6, GLT8D1, NFATC3, RETREG1, ZNF320, EMC4, ITGB5, PLA2G4A, WEE1, GTF2E2, MS4A1, ZKSCAN4, VPS11, MBD5, SMIM12, ALYREF, C1orf198, PODN, ZNF516, PWWP3A, SRR, TLE3, PTGES2, LY75-CD302, VDAC3, ENGASE, AIP, SLC7A8, MYL6B, MPV17L, BEX3, MRPL16, SFXN5, TREM2, NOP53, LRCH3, EID2, ZNF83, ARRDC3, INHBA, LMNB1, ABCA3, TCEAL4, QNG1, CARD19, STOM, EIF4B, VPS18, SLC4A8, CDK5RAP3, GADD45A, PFDN6, DUT, HDHD5, KIFC2, CCND1, BLM, NECTIN2, C9orf78, NUDC, ASAH1, SPHK2, MRPL53, CRADD, FLYWCH1, TMEM230, PRRG2, STC2, RABEPK, ASB7, PRRG4, SLFN5, MOK, FAM89B, GSTM2, OTUD5, PKN1, RTTN, IFT57, POMGNT1, TMEM222, RAB2B, LAMB2, AKR1C3, DGCR6L, FSTL3, DENND3, PLA2G12A, ATG5, MLPH, NDUFAF8, ZNF703, BCL2L2, FBLN1, TOGARAM1, DNHD1, G6PC3, GLUL, COQ8B, GTF2F1, ZNF689, VIPR1, PYCARD, CLCN5, CENPP, PHACTR1, ZNHIT2, IFT70B, HACL1, ARFGAP2, ECSIT, PLEKHG5, PPP1R26, STK11, SAMD8, SIRPA, URM1, PYM1, NFE2L1, SLC46A1, H1-0, AKR7A3, DUSP6, UBXN11, PIGB, NAPA, NRARP, PDZK1, BNIPL, PAXBP1, RHBDF1, EIF4A3, MKNK1, ITGA4, FNIP1, TMEM9B, OAZ1, MEGF8, ABCG1, CAPN8, TSLIG2, ZBED8L, SEC24C, DNALI1, INPP5D, PRKCD, CHCHD1, TMEM101, ZNF329, TP53I13, CCDC102B, DDHD2, HMGN5, IFT70A, PLAAT5, USP20, FMO3, ILDR1, TTC39A, CEP20, RNF25, PLPBP, PEX11G, ECHDC2, RASEF, PDPN, SDC4, PYHIN1, DTWD1, MRPL49, DPCD, MATN3, TMEM186, RNF7, MMP7, MAPRE3, ALKBH7, TMEM128, CCS, POP5, RAB13, FURIN, TPBG, FIS1, PXMP4, VPS25, UNKL, BBS4, TRIM22, ACIN1, FLOT1, PSAT1, TBCA, MPHOSPH8, TRIM36, LETM1, PABPC1L, MCRIP2, CSNK1A1, ST8SIA6, SPOCK1, RARA, ESRRA, FNDC4, ALG12, SPPL2B, MCOLN1, LAD1, AP5B1, ZXDB, KIF3A, SNRNP70, CERS6, ZNF814, ZNF568, KLF15, BCL7C, RALGAPA2, PANK4, TMEM9, BCAS2, EFEMP2, ACVR1B, ATP6V0A1, HNRNPCL1, HSD17B8, KCTD17, FGFR3, GATAD1, FAM174C, MORN4, PDRG1, DNASE1L1, KGD4, PXDN, SCIN, GAK, UBXN6, ADAMTS9, DNAJC19, BAP1, MTX2, MTUS1, FUZ, KMT2D, CD99L2, PEX11A, ANXA11, AUTS2, SLC25A25, KDSR, FAM110B, RMI1, TMEM42, NDUFC2, PAFAH2, SALL2, PAIP2, HDGFL3, C1orf122, CNTROB, RFC1, GASK1B, AXIN2, NOTCH2, TXNDC15, HMGCL, TMEM144, ARMCX1, CYB5D2, ANTKMT, PDE7A, CYB561D2, AZGP1, MACROD2, AK3, MTARC2, S100A9, RNF135, NRSN2, HEXD, NAV3, ERAP1, CX3CL1, COXFA4L3, SPOUT1, MTMR11, RFX7, ELF5, BFAR, PTPN2, PLAC8, EFS, SLC19A2, CBX7, YJU2, TCEA3, ALG10B, MR1, EVA1C, PNKP, SLC35A4, ANGPTL2, UBE2H, ITPR1, SERF1B, AFF3, SART1, GUF1, RETSAT, GSE1, STUB1, SLC30A4, PEX5, ITGBL1, STK38L, ACTR10, TMEM129, ZNF513, SVBP, RAB33B, CUTA, C5orf15, PCOLCE, OCIAD1, CYTH2, CDK20, COA8, JAML, ELOVL2, IGSF8, FCSK, TRIM67, FAR1, DMAC2L, PPP2R3B, RPL21, TM2D2, LTBP3, WDR35, IFITM3, MIGA1, NAA38, IRX5, C10orf95, CD63, KIF5C, BORCS7, SGSM2, NUCB1, CCDC34, CIC, NPIPA7, EEIG1, ZNF718, KLF13, FAM47E, ZNF839, TRAF7, SNX4, PIGH, ABAT, FECH, CCDC78, PROM1, CDKN2B, UTP3, HADH, ZNF397, MAPT, IRS1, KDM4B, MNMIP1, RREB1, HSD3B7, KATNIP, PROSER1, C4B, EML2, MET, RAB6C, TEAD1, COG7, COASY, CCNE1, UROD, HDDC3, NUDT2, ASCC3, FRG1, TTC9C, DRC8, GFRA1, CDON, SH3BP2, PGAP1, PCED1A, TRAPPC4, IFT46, HDAC11, TIMM50, TMEM102, HDAC5, A4GALT, SNX2, ZBTB48, SPOPL, RETREG2, SLC24A3, NENF, MRFAP1L1, ABTB1, SGCB, ANKEF1, PICK1, BNIP3L, THBS1, NDUFA8, RNF24, XRCC1, STRN4, EZH1, NHERF1, CROCC, ACER2, ZNF580, MICALL2, DPP7, SMIM15, NAA40, MAGED2, MDH1B, RTF2, TMBIM4, DNAAF4, LNX1, SMIM14, CALHM2, NOP14, ELP6, PARD6B, ACADSB, EXD3, DMXL2, COPG2, POU2AF1, LPCAT4, AURKAIP1, ARMCX2, HAAO, SHFL, TIMP3, SCRN2, FAM221A, IRF2BP1, HCFC1R1, ZMAT2, CRYZ, LCMT2, ERBB4, DNAJB12, PRMT5, FBP1, PPP1R37, CLEC11A, GRK5, TRIM23, GNS, CENPI, B4GAT1, AKIP1, ERF, DMAP1, SNX15, RAB17, AK1, USP35, WDSUB1, NSA2, PIGV, CFAP36, DGAT1, NDFIP1, LZTS2, KAT8, IER3IP1, NDUFA13, CPLX1, ZG16B, SERPINI1, SHISA4, CHCHD5, CTSF, CETN3, TLR6, MEGF9, MTHFS, USF2, PLAAT3, UBE2K, COPS9, GPN3, BAD, TSPAN5, ETNK2, GTF2IRD2, C4A, PIERCE1, RHPN1, CCDC126, TMEM50A, IVD, GLTP, SUMF2, POFUT4, LRG1, CNTLN, DISC1, RPS19BP1, DNAAF19, SLC15A2, EEF1AKMT1, BLOC1S5, ERLIN2, CFAP410, COQ6, DCTN2, NMNAT1, TMUB1, AAMP, JCHAIN, NFX1, ZNF444, LMF2, STPG1, HIF1A, RHNO1, PADI2, BUB3, SIX1, RAB40C, SLC68A1, C11orf52, ARHGEF35, NRK, COX8A, NUDCD2, FANCB, LDLRAD4, TENT4A, TBC1D25, DCUN1D3, CA12, PAM16, PRKAR1A, SELENOS, TNIP2, HSD17B4, KYAT3, TUBG2, CDKN2A, TESMIN, KCTD13, SURF1, SLC30A5, HPGDS, PARP3, AMIGO2, VGLL1, ARHGAP25, BSPRY, TMEM179B, RNASEL, DNMBP, SERINC3, ERCC6L, LYN, ELAPOR2, COX18, FABP3, SLC44A4, CLBA1, ZFP69, MREG, CCDC141, GTF2H3, TMEM181, ZC3H12C, CAPZA1, CXCR4, SMN2, RILPL1, RARB, TTC13, ESR1, DNAJC12, FBXO36, TAMALIN, TNFRSF17, SMOC2, CFAP69, SWI5, CMTM8, FSD1L, AHR, CCDC74B, CCR2, ZNF783, PPFIBP2, ESYT1, PDE4D, H3-5, POLI, GTF2H2C, CEP131, SYMPK, RALGPS1, RILPL2, UBALD1, OGFOD3, FAM234B, SNRNP25, SNX18, IFT43, SCCPDH, AHNAK, WDR55, LAMTOR3, EOGT, PNRC2, KRT19, RMND5B, MST1, TMEM67, CDK12, TBC1D14, AKR7A2, MAPDA, ZCCHC24, SDF2L1, RGS11, HNRNPA0, STOML1, GMPPA, VPS4B, SCYL1, TSPAN13, CDKN2D, PLPP5, SOX12, RNF170, SLC1A2, CCDC137, STK16, ANKRD11, TCTA, TSPAN31, MYO1C, ZNF417, MAGED1, POT1, EFNA5, AGR2, CYBC1, RNF20, DDX51, TMEM91, FAM177A1, RABL6, UMAD1, USP30, EHD2, PCGF1, PCSK6, XTBD1, CLK1, TAB1, ATXN7L3, PRR15, COX7B, ALDH6A1, SOX11, STK32B, H2BC26, ADIRF, MORN1, TDRD5, SPR, CEP290, GPX1, NKX2-3, SLC7A6, MOAP1, SLC39A9, GNPDA2, PRR13, ZFAND4, TMEM223, CASP6, CIAO3, SACK1B, SORD, ANKRD13D, FLYWCH2, HPN, DDX23, ZNF304, ZNG1E, NUFIP2, HS6ST1, ARAP2, DCTN4, LYRM2, NOMO1, UGDH, DPF2, SUPT5H, PCBD1, GPC1, VPS39, GINM1, SULF2, ZNF160, NR1H2, CLCN7, ADGRB2, ATG101, TRAPPC1, FBXO44, RHOC, TFAP4, DEXI, VPS28, PRSS8, H2BC4, ELMO1, ZNF888, TFF3, GGA2, CDC50B, GTF2IRD2B, APH1B, PEX16, DBF4, GREB1, APBB1, TMEM205, PNPLA2, RRAS, GFER, ZNF766, SCAMP1, F8, ZBED1, TMBIM6, RHOBTB1, ARL13B, PGM5, DTX3, SLC39A3, NFU1, ATP6V0E1, AHCYL1, GPATCH11, FCRL5, TMEM35B, COPS7A, KCTD21, ZNF768, CCDC28B, MYCL, CZIB, INPP5K, SIAH2, SRSF4, ARL8A, SMIM3, NUP155, TRIR, TRIM32, KMT5C, MRPS26, SPRYD3, TMEM259, MARCHF9, LOC730098, MED11, SCN1B, PLEKHJ1, COL8A2, KCTD2, IFT52, PIGR, CBL, SPIN2B, AMMECR1, WDR31, LPIN3, ATG4D, RPF1, TWSG1, JPT2, BBIP1, USE1, ELP3, TEX10, LMX1B, CD38, CXCR6, CELSR1, SDR39U1
